Paper: PMC11882776 (part 11 of 14)
Source: Rummagene, which extracts columns of genes from supplementary tables. Genes are given as human symbols even where the study used another organism, and not in the table's order.

Column: 41598_2025_89760_MOESM4_ESM.xlsx-Monocytes-gene
Genes (2042): PSIP1 LMTK2 TNFRSF25 MINDY2 CMTM3 ATP2B4 CHMP4B PIAS3 PDCD11 ABCA2 CD101 ENOSF1 TC2N MCM5 NAA40 SH3BGRL3 TMEM106B TMEM106A PTAFR CALHM6 HK2 MTR ZRANB2 VAMP5 IL1B POR FUBP1 CCL3 LAPTM5 PITPNA NDFIP2 NSD2 CLDN7 CPQ IL2RB PPP1R15B TMX2 GPAT3 TRMT13 EEIG2 ARHGAP31 PABPC4 KCNMB1 ST3GAL6 FBXO46 LIME1 ERN1 HMCES RNASE6 RYBP IFNGR2 NUDT16 MAF PRAM1 SH3BP2 IFI30 EEIG1 ZNF623 GLA BTN3A3 ASTL SNAP47 SCD MORC2 CORO1A TFE3 B4GALT5 ITM2C LLGL2 DSC3 ATP6V0A2 TM6SF1 SOD2 BCL11B APAF1 KLF4 XKR6 IL3RA WSB1 ZNF282 IL18BP ACAA1 MAP1LC3B ATN1 UBE2D1 NOD2 UPP1 TMEM176B COLGALT1 SMAD7 H1-3 DGKA INF2 ZNHIT6 CD93 TCF3 TRAPPC5 ALS2CL PHACTR1 FNIP2 UNC119 IRF3 MMS19 THEMIS2 TMEM68 GRWD1 EXOC6B LSS SSRP1 NCAPH2 CD4 TNF SLC37A2 ACP3 SIGLEC1 PHC1 SNX10 HPS4 PKD1 PECAM1 ORMDL3 DTNB MIB2 AGTRAP SLC49A3 PHC2 ITGA5 EPS8L2 ADAM8 MAP3K6 NFATC2 CTSL DOCK8 POLR1E ASAP1 ATP8B2 CCL3L1 BID RRP36 IL10 DDX17 OGT KDM1B NRIP3 RPRD2 OTUD6B EGR1 SYNRG FLNA TRIM65 MILR1 CD48 SORL1 AVPI1 ATOSA UNK TNPO2 COX11 UCP2 PRIM2 PLXNB1 SRC NFKBIE ABLIM1 BRIX1 ARID5A ZC3H12D TYK2 TLR4 TMEM71 S100A9 C1orf21 FERMT3 LAPTM4B CCL5 CD14 TMEM106C CD6 PLXND1 USP36 TMC6 CEP192 TBC1D2 LRRC25 AKAP1 EHMT1 BUB3 MAST4 RESF1 CASP4 CST3 TASL HDAC7 USP3 NPHP3 CD3E ELF3 DNAJA3 KLHDC2 NFE2L2 SLC25A38 NCR3LG1 POLD2 DSP DENND4B CREM TNFRSF1A FGR WDR36 FGD2 GCN1 SEL1L3 OASL SNX20 SLC16A6 ST6GALNAC6 PEBP1 S100A6 KLC1 GAB2 DNMT3A PLIN3 ENG TAGLN MARCHF7 ST6GAL1 GPATCH4 PLEKHB2 IL13RA1 CTDSP1 WARS1 CD24 IL20RB ANXA1 SLC25A37 KDM3A SNX2 ADAMTSL4 PPP1R13L TAMALIN FRY PPWD1 GRB2 NEK6 SLC20A2 MYO9B MMP19 KHDC4 FOXK1 TMEM273 MAN2B1 DOCK2 IRF5 ATP6V0D1 NCOR2 ARHGAP35 KRT17 SERPINB5 TIAL1 PHLDA2 CLDN1 TNFAIP3 CBFA2T3 MCTP1 NSD3 MANBAL TNFRSF14 NRG1 DUT CYRIA P4HA2 SIGLEC9 NUPR1 GNL3 DENND10 TPR DDR1 KLF6 PHF1 TNS4 RORA UBTF MARCHF1 VSIR TIMM44 HCST PAM CD33 OGFRL1 SPTBN1 DAAM1 SLC38A1 BRI3 TTF2 PREX1 IGFBP7 ASGR1 KCNE3 POLE NUCKS1 CLEC7A EBNA1BP2 NMRAL1 RILPL2 OLR1 HEATR1 NUMB LIPN RSBN1 ZNF76 MEF2A CYP2S1 RNF122 STMN1 AREG PIK3R5 ZNF512B TAGAP KLHDC4 OS9 RASGRP1 RIPK2 PCBP1 OXSR1 LCK IL1A RELB OTUD3 CYBB ZFYVE16 APLP2 VWA8 MEF2C MYO18A LARS1 ATP11B FOSL2 NHSL3 YEATS2 GTPBP10 POP5 KRI1 CD300A DVL1 EXOSC7 NCF2 RHOG TAF8 TUT7 SMPD4 EMP2 APOE CR1 ARGLU1 PTGER2 LPCAT2 CLEC4E FCGRT PMP22 ADAT2 SIRAL2 SIKE1 IL6R MAP3K4 S100A10 VCAN LRG1 IKZF2 RAB11B PICALM GFUS FCGR2A PLEKHA1 EDRF1 DDX21 GABPB2 KMT2A HECTD4 RTN3 DUSP1 PRMT2IP COMTD1 ITPK1 SCARF1 TP53INP1 ZNF710 MS4A6A BICDL1 CIITA LCP1 SLC6A8 DOCK4 JUNB FXYD3 TNIP1 SMARCA4 SAMHD1 CD2 CD74 SPHK1 CHST12 NISCH C17orf107 CD63 SBF1 H3-3A P2RX1 MAGED1 CD55 SLC39A8 TBC1D17 TARBP1 COL7A1 IL17RA IKBKB SMAP2 SMYD2 CCDC91 SKIL CLDND1 TBCD RAPGEF1 CASK HK1 S100A4 SQOR ZKSCAN8 TNS3 CD7 JADE1 POLR1F AAK1 SPOCK2 DOK3 ZNF697 PWWP3A RTN1 RBM33 REXO4 PNPLA8 EPRS1 CDK5RAP2 SMC4 DYSF SNAPC1 ANAPC7 PHC3 CDC42EP3 FLII ADAP2 ITPR3 CROCC MYD88 NCAPD2 DENND1A CENPM QKI UBE2D3 CYBA FASN EXOSC10 TFCP2L1 TET2 CLUH SKI CEP85 ITGA2 OAF ID1 RUVBL1 SERPINB9 TXLNA TAPBP BLVRB IL1RAP METTL5 CD163 RAB31 OBSCN APOBEC3A PSTPIP2 ZNF266 FPR1 PPP1R18 HRH2 ICAM1 SCO2 BASP1 OSCAR FAT1 TTLL5 TMEM245 IER2 ITGA4 EFHD2 E4F1 PILRB GON4L ABCA5 GNG10 PEA15 SEMA3F MNDA LGALS3 PRDX2 XYLT1 MSI2 CTSB PFKFB3 THOP1 NOP58 LILRB4 SIGLEC10 MRFAP1L1 NHLRC2 CORO7 OTUD1 PHAX ZNF83 NLRP12 TRPM2 S100A14 B4GALT1 SLC35A3 ZC3H12A ICAM4 RIN2 RPRD1A DDAH2 MLLT6 VDR NLRP1 SOX4 NBL1 FMN1 ATP2B1 CNNM3 SPI1 MTMR14 WDR6 LUC7L2 NUP88 TENT5A TOMM40L OXNAD1 CYRIB CORO1B KSR1 ETV3 FCMR PNRC1 SLC31A2 PER1 VASH1 SLFN11 RHOQ CD44 ABCA1 BCAT1 TENT5C EPHA2 PREPL INPPL1 MAML3 HPSE PPP1R37 JDP2 LDB1 CPVL TBCC TESC NAGK ANKZF1 UBR2 EHMT2 IL10RB TM7SF3 GNS SEMA6B LACTB BCKDK IL32 STAT3 TRANK1 MYO15B KDM5B SH3GLB2 GPR183 ARHGDIA PPP2R3B BNIP2 SFXN1 IFI16 LILRA5 KBTBD8 HLX MCM4 ADGRG1 INSIG1 TLE5 TYMP CD300LF NCK2 FNDC3B ZNF385A SYNGAP1 GATAD2B ELAC2 GADD45B HRAS ITGB2 MCM7 AGRN G0S2 HIC1 ELK4 EGLN3 PRKCH USP21 ITPR2 RAB32 VAV1 GIT2 ARL8B CEBPD VSTM1 PTTG1IP CCDC14 FAM193B KCNN4 GPCPD1 CDK2 PPP1R15A HSPA6 PERP CNOT6L TMEM88 RAB3D SRA1 PRPSAP1 COXFA4L3 TPD52 SLC15A3 S100A16 TRAF2 TSR1 RBL1 MID1IP1 MED29 FGL2 PNP JMJD6 ZNF397 AKAP9 OFD1 ITFG2 CHD1 TMEM181 CD40 STRIP1 NR4A1 CSTF3 SHMT1 ACTN4 MACROH2A1 CD3D GCA MTERF4 U2SURP ATP6V1F MDC1 DNTTIP2 KRT16 MS4A7 SH2B3 IER5 CXCL8 DNPH1 RABGEF1 ITPKB PILRA PTGS2 IRF6 RNASET2 MTMR12 PMS1 MARCO AMPD2 ATP13A3 ASGR2 F11R NDUFS2 HP1BP3 PSAP JAK2 NINJ1 COQ4 LRBA ID2 NR4A2 BRD2 PADI2 LSR ACTN1 MAFB CLEC12A QRICH1 LPXN EGR2 C1orf35 MARCKSL1 SLC39A11 HCK SLC35B2 RSBN1L TOM1L2 ZFAND2A DLG5 DGCR8 KEAP1 MAL2 RBM15 NHERF1 ADPGK BTN3A1 NUDT21 SCIMP MARCHF6 BCL2A1 ERG28 KDM5D LPCAT1 KLF10 SAMSN1 LCP2 ETS1 FAF1 RASSF5 GRINA ITGA6 MTO1 MACF1 TLR1 ARPC4 SLC12A9 TTYH3 TSPO LEO1 IQSEC1 ANXA5 NOP56 MCL1 PPIF TNFRSF1B CXCL2 DFFA AK1 NHSL2 AGAP3 LYN RNF19B RGL1 SLAMF6 AQP9 CBLB RASSF4 TBL1XR1 ATP6V0C FTH1 GPR35 PAXX PLEKHO2 FLT1 SKIC3 NDC1 FABP5 SERPINA1 ZNF516 BTG2 OAZ1 SIGLEC14 ISG15 TACSTD2 NACC2 GOPC RASGRP4 IRF2BP2 ADAP1 HSPG2 PTTG1 FADD NBN SLC2A6 SYTL1 DPYD PCNX2 SGMS2 TPRA1 KRT6A GPR84 MAP4 GNAI2 CD96 FDPS MPEG1 CCL4L2 SLC16A1 KCTD3 CHSY1 TCF7L2 EPHX1 FANCA STARD8 COTL1 KYNU PDK4 MAP2K3 LAIR1 EEF2K SLC43A3 ABCD1 CMTM6 CARD11 MDK DUSP2 PLIN2 SFN GIPC1 CASS4 PELI1 KLF12 CDC16 PLK3 MAFF TLK1 EVI2B CCNL1 IL1R2 CARHSP1 MOCS2 DDX60L MT1X CYSTM1 CTSZ CD46 SH2B2 RASSF3 OCIAD2 CD36 S100PBP CD2AP URI1 TRIM56 TOPBP1 ABCC1 FMNL1 SENP6 ZMIZ1 BST1 SERPINB13 ARAP1 CDKN1A HUWE1 SLC2A4RG NICN1 BLZF1 RGS19 TIMP1 FAS PRR12 KRT5 CPSF6 MANBA WDR33 MAPKAPK3 ZNF331 LMO2 XPO5 SMARCC1 GSAP ARHGAP27 SLC25A12 SH3PXD2B HLTF STAU2 VPS37C RNPEP CNOT12 OPTN METRNL SUZ12 NCKAP5L RHOU IFRD2 CD300E SNAP23 TIMELESS CHAF1A POLR2H SRPK1 RC3H2 NCAPG2 CFP ITGB4 CLN8 USP15 ANKRD13D TRAF4 ZNF507 C5AR1 CKAP4 SELENOK SERTAD1 CD82 MAP3K3 CDC37 NUP155 CFLAR TRAF1 EIF4A2 PLEKHG2 RNASEK CHMP1B APBB3 EXD3 TSEN54 CTPS1 MGME1 CXCL3 CSAD RBM26 GCH1 CSF2RB CENPP RECQL5 REV1 VPS9D1 ZBTB20 BAIAP2L1 GRN LRIG1 TAF10 HMOX1 MICAL1 RCL1 DGKH DCUN1D3 JAML NFIL3 TPD52L2 SAP30 PTPRE TLR2 RBBP7 ADA2 ARRB2 INPP5E PRKCD ARRB1 MGA HK3 MPDU1 MYO19 SLC7A7 TGIF1 PLXNB2 MIDN DROSHA MYC QTRT1 CTSS CNN3 LONRF3 STAT6 RTF1 GMIP DHRS3 RRP1B GLIPR1 ESYT1 TNFAIP8 CNPY3 APOL1 S100A13 RRM1 CEBPB ZNF267 HPCAL1 TLNRD1 IFITM2 PLXNC1 GPSM3 WAS GALK2 UNC93B1 USP34 POGZ JPT2 DHX30 NLRP3 JADE2 USP32 MPP1 TMEM63A LRMDA DAGLB NCK1 CASP9 GZF1 SYAP1 DNAJC5 IRF8 DDX3Y SRGN PGS1 LAP3 MAP2K1 STRBP MCM3 ACSL4 AP1S2 SLC12A7 NCF4 LST1 SBF2 ZNF548 IGSF6 NEMP1 LRP1 RHBDF2 KCTD12 CRISPLD2 USP11 PTPN1 PLEKHO1 RDH13 JUND TUFT1 IMMP2L NAPA LINS1 FHIP2B FES PRKD2 SETD5 IARS2 CDC25B AGPAT5 ZER1 POU2F2 NFKBIA KMO BAZ1B DNM2 MDFIC GCLC CDC42EP2 BIN2 SOCS3 TRIM29 PATJ NFKBID ADM TMEM176A SLC16A10 JARID2 PLBD1 KRT19 IQCB1 MYO1F PCNA RHCG ADAM19 RUNX1 ACTB MS4A14 FGD4 PTPRF SBNO2 PER3 DOK2 CACNA2D4 RHOB UTRN IRAK2 ARHGDIB TWF2 VAMP1 TRIM25 TRMU BCL6 NAGA C9orf72 NCOA4 EFNA1 ADGRE5 SIRPB2 FCGR2B NGRN THBS1 ELP2 NDUFV1 CD302 SNN KDSR SBNO1 SERPINB1 STK17A LGALS2 C19orf38 SMARCD3 PLB1 AGTPBP1 LY75 EREG ATP8A1 MYO6 ZFP36 TSTD1 ARID1B TTYH2 ZNF544 LPCAT4 ASAH1 DAXX RBM47 LILRA1 LILRA2 SH3BGRL BTN3A2 PPT1 MRNIP DIP2A RHOA EDEM1 CD86 CX3CR1 CMIP HBEGF PNISR CRTAP PLA2G4B DOCK5 ATF3 TNFRSF10B PLPPR2 METTL17 NFKBIZ ZEB2 RAB5C DIDO1 NET1 ARPC5 ETS2 TECR NRBP2 IRAK3 ERLEC1 RCBTB2 TMEM263 THAP2 CCDC88A NAP1L4 IRS2 MAP3K7 PLEKHG5 LAMA5 CCRL2 MTREX PLXNA3 DGKD CCDC88C NRROS TFEC SLC66A2 EPPK1 PABPC1L CARD9 CSNK1E NFKB1 DENND3 UHRF2 DPYSL2 SMAD5 RIOX2 TUT4 LTBP3 POMGNT1 RFWD3 HERC4 JOSD1 MAPKAPK2 AHDC1 ING5 BNIP3L ACTR2 NFX1 ATG2B HBS1L GBP1 MKI67 TULP4 VIM USP48 S100A2 KIF22 ADCY3 VEGFA GSTO1 IL1RN CDKAL1 TBC1D22B PDLIM7 METTL9 TBC1D10C UHMK1 SNX30 ITGA3 ITGB5 CMPK1 UGCG SULF2 NANS KNTC1 RGCC LITAF PTK2B PPP3CC PUM3 CD300C H1-4 KIF2A CHST11 CIRBP TP63 WDFY2 PACSIN2 FRAT2 STK40 GPR132 EPSTI1 PLCB2 MTHFD1 SFI1 PPP2R5C SIPA1L1 SEPTIN1 TXNDC5 MPHOSPH9 MRC2 EAF1 TTC14 MXD1 MFN1 PRKACA GPR162 APOBR ANAPC5 CBX7 RABGAP1L CAPZA2 DMXL2 RBL2 PNMA1 SPINDOC GNA15 PNPLA6 CLEC4A ACOT7 LTBR DAPK1 REL YBX3 CLEC5A AKIRIN2 LOXL3 ITK SNX8 NUP160 GMDS CKAP5 RNF144B RMDN3 TUBA4A KCNC3 RP2 INAVA CD9 SEPTIN8 PLA2G6 IFFO2 PBXIP1 VASP KAZN NUDCD3 MYO1G CCNG2 PPP1R9B NABP1 FKBP15 RGS18 NOTCH3 LBH LDLRAP1 CSTA PTMS SHPRH ARHGEF12 ZNF467 TPGS2 CD83 DCAKD SEMA4A CDK4 MKNK2 MAGED2 CAP1 SH3PXD2A HDAC1 OGA SH2B1 TRRAP PDE4A S100A12 CFD SIRPA CHD3 KIAA0513 HIPK3 KIAA1671 SPTAN1 MSTO1 SKAP1 ITGAX HERPUD1 DMTF1 LENG8 ARID5B RPA1 PLEK HCAR3 NRGN RXRA LRRFIP1 FBP1 ZAP70 GIMAP8 RNH1 CCL4 CCR2 SPNS1 LFNG IPPK PHF14 TIA1 MBOAT7 SDCBP CMTR1 PID1 ABR PPP1R12B CCNH CYTH2 GASK1B FURIN BEST1 RFC1 GLUL KLC2 SRSF4 RIN3 QPCT PGGHG INTS7 GLCCI1 DDIT3 TCF19 CARD19 KDM6B GATD1 CDA SDC1 DNAJC21 DLG4 STK39 PXK ARL5B SYNE3 TNIK SELENOP FOS SNTB2 PEX13 DAG1 CIMAP1B EIF4A1 ZDHHC13 DUSP6 TLR8 TNFSF13B EHF HIF1A FHL3 NCKIPSD C1orf162 FHOD1 FTL CD300LB PYGO2 FCGR3A ARHGEF10L CLEC10A PRRC2B SERPINB8 INTS11 ARHGAP26 LGALS9 TNFRSF10D ABCC5 LUC7L3 KLF5 FUT4 STXBP2 TREM1 ARFGAP3 FLVCR2 LDLRAD3 KRT13 NCKAP1L LY86 ACOT9 SH3YL1 EPB41L3 ITM2A TIPARP PARVB CAND1 GLRX DST CFL1 SLAMF8 KRT8 RNF166 MYO1C TFDP2 NKTR RNF13 SLCO3A1 TRMT6 LILRB2 METTL3 TPP1 ATP6AP1 PGAP2 SREBF1 PPM1F CLEC4D IRAK1 PFKP PLXNA1 ALDH2 TCIRG1 LRPAP1 ZFYVE21 FARSB LRRC47 PTK2 OXCT1 CAMKK2 GTPBP3 PAPSS2 LTB KIFC3 PRKAA1 CD68 MIDEAS TP53BP1 NUSAP1 DVL2 FANCI ARPC3 TRMT2B NAAA TNFAIP2 SUSD6 STX6 VMP1 HIVEP3 ADGRE2 EVI2A HACD3 YTHDF3 PHF6 KCNAB2 SERP1 BLVRA SLC43A2 CLIC1 JUP CYFIP2 BSDC1 IKZF3 HDGFL3 RRP12 ALDH3B1 PRPF39 NFAM1 SLC44A2 NSMCE4A CTCF TRIP6 STX11 CD1D MYBBP1A ASXL1 NUP43 BHLHE40 TCOF1 IFI27 PLA2G7 BCL9L REXO2 PELP1 NAMPT GBGT1 SYNE2 CTTN RAD1 FBXW4 TTC39C ATP11A MCPH1 PTPRC OAZ2 CSF2RA CITED2 RAB8A ATG16L2 TLN1 PTGS1 CDR2 CFAP298 HSD17B11 GLT1D1 METTL13 STX4 SLC25A19 HDDC2 RAB24 TP53BP2 FCGR1A CEP120 JMJD1C NDEL1 MED21 LGALS1 DPH7 IFIH1 MOB3B LDAF1 NOCT PRP4K SOAT1 LGALS3BP ATP6V0B NUP107 ZNF512 HNRNPDL AOAH SIGLEC5 XRN1 GNB5 LRRC14 WHRN ISCU MCM6 QSOX1 FAM162A LAT CISH ERGIC2 LRIG2 IQSEC2 TBC1D4 SAT1 SLC7A5 FCER1G GPNMB ACSL1 SNCA SLC16A3 ATG3 HNRNPH3 MICAL3 MRC1 IRF7 CPPED1 RARA PARP1 IFNGR1 EZR SIGLEC7 CTSD NMRK1 MTG1 SHKBP1 PLAUR BTK MAP3K11 PPARD BICD1 MTMR10 PIK3R1 CSF3R SLC19A1 IGFBP4 GNAQ PXN KIAA0930 RAB20 LAMTOR1 AKAP13 TUBGCP6 CLSTN1 NIBAN2 TBC1D7 LYZ DRAM1 LZTS2 CREB5 AZI2 DAB2IP SGK1 PPFIBP1 SMCO4 DENND5A ETV6 HERC2 CASZ1 SYK EIF2B5 SH3TC1 SPG7 PIK3AP1 MICAL2 OGFR ZNF532 SLC11A1 MCOLN1 CUX1 DISC1 NIPAL3 RELT POLA1 AACS TMEM134 TFEB PRKACB FLOT1 AIF1 HSPB1 DHCR24 AHR MKNK1 ACACA UPF3A RCOR1 SUPT16H DUSP16 HES4 CEP170B KLF2 MYO1D RFX7 SECTM1 IP6K2 SESN3 HAVCR2 MAP3K8 MLKL EMP3 IL10RA EXOSC2 ZNF680 LMNB2 ST8SIA4 DPEP2 CLK2 H4C3 ARPC1B EMILIN2 MTMR1 SNRNP70 SUN1 KIAA1217 PLXDC2 GNA13 MFSD6 PRKDC ANPEP CSGALNACT2 MFHAS1 PUS7 EIF2AK3 SIRPB1 LAT2 SEC14L1 B3GNT5 PIK3IP1 BACH1 RNF8 KAT6B METTL2A NUP210 EPB41 SH3BP5 ATP6V1B2 MEGF9 LATS2 RALB C5AR2 NFKB2 PCMTD2 TGFB1 PTPN12 THBD KLHL20 TRIB1 SNRNP200 CBFA2T2 MOB3A ATP1B3 RTN4 SLC8A1 MSN RNF130 TMEM127 LILRA6 KRR1 CHTOP CAT PDE7A LRRC8A PRXL2A IL4I1 USP20 MFSD1 VENTX P2RX7 LANCL1 TYROBP TMEM185A PDXK AP2S1 CYTH4 RNF149 PARVG CENPT SORT1 SCLT1 INAFM2 CASP2 EIF1 P2RX4 RGS2 MINK1 UBXN11 ACTL6A RASSF2 LIMA1 DDX31 CCNY LMAN1 SACK1H FOSB PYGL CYB5D1 ACSL3 ADCY7 DSG3 RAD50 STAB1 EHD1 CD53 FZR1 MPRIP TGFBI INPP5A GPC1 AQP3 TCHP ALOX5 BRD1 RENBP ANP32E GAS7 PGD STAMBP KRT14 SLC6A6 PURA CDKN2A CLEC2D CBX5 CLSTN3 IFITM3 ZBTB37 PGRMC2 NOTCH2 SLC25A6 MX2 HCLS1 NR4A3 ITPRIP MGAT1 PCM1 ORC2 S100A11 BRD8 DOCK1 ABHD5 TPM4 RCAN3 BPTF NECTIN1 PAK1 COPS7B DYRK2 ATF5 DDX55 AUTS2 MCEMP1 AAAS TMEM14A PPP1R3B ARF1 LAD1 SLMAP KANSL1 DOCK9 NLRC5 USP1 PPP1R16B MEGF6 CCNL2 MAPK13 NUMA1 DUSP3 PALD1 KLHL5 BRD9 TIMP2 ARF5 HM13 SP140 AGPAT4 S100A8 ARHGEF40 PLBD2 KCNQ1 DLG1 PTPN6 EIF4A3 NECTIN2 SART3 ZYX MEFV IFFO1 NXF1 DMWD PGLS RNF19A RAD51B ATRX MYADM CEBPA SCRIB H1-2 CTSH ZNF121 IER3 SKAP2 ELL2 CAMK1 NADK CHST15 FAM219B PTPRS NCKAP1 PTPRK SLF2 CHKA F13A1 NCAPD3 TRIB2 ROGDI ZNF101 GAA MCCC1 TP53INP2 MTUS1 FAT2 CLCN7 LTA4H PDE4B DDX24 ITGAM BCL3 FLNB IRF1 AFDN KRT15 RGS10 CSF1R GRK3 DCAF6 COG4 ETF1 GLIPR2 RASGEF1B DUSP11 ATF7IP CXCL16 RETREG3 OSM TK2 SLFN5 LILRB1 CD80 WDFY3 MCM2 ZBTB38 LSP1 TMEM170B UBE2R2 TCERG1 PCNT PDCD4 STK38L DENND2D DAZAP2 PTPN18 CELSR1 TICAM1 NECTIN4 PEX6 PFN1 LIMK2 PYCR2 VEGFB NPC2 FUT8 MED10 CEP170 TUBA1A CSRNP1 PRMT9 P2RY6 NELFCD SLC27A3 RIT1 GABARAP GNB2 KDM7A FCAR P2RY13 GOT2 CTSA PLCG1 YWHAQ MAPK7 DSE CREBZF LYL1 MB21D2 TRAF5 EGFR PYCARD ECHDC2 CKS1B ZNF292 CCR1 HAUS5 SLC2A3 PCMTD1 LRRK2 EVL YWHAH PKP1 SMIM3 TNFSF13 LTBP4 MDN1 PNPLA2 BTBD19 EHBP1L1 UQCC2 PLSCR1 TALDO1 PELI2 AMPD3 FBXL5 C6orf132 HELLS STAC3 MUC1 TOM1 TPM2 STAG1 CAPG ZMYND11 STK10 H1-10 TGS1 ENO2 PNN H1-5 C3AR1 SMC6 SAT2 POLR2A TYMS SLC2A1 SIDT2 NAE1 PIM3 FPR2 CEACAM4 ZSWIM6 TBXAS1 CEP128 HMGN1 IVNS1ABP VAMP8 ZFP36L1 PSTPIP1 SF3B3 FPR3 PTGIR LIG1 FN3KRP BCR

Column: 41598_2025_89760_MOESM4_ESM.xlsx-RTM-TAM-gene
Genes (2123): ADORA3 SLCO2B1 CXCL12 YTHDC1 CST7 PLD2 JDP2 HSPA6 CTSH VPS8 RNASEK CCR1 STN1 TBC1D2B ARHGAP4 GFUS AP1S2 ZNRF2 ENTPD1 TPGS2 SLC46A1 PWWP2B IGF1 CORO1C ARRB1 DPYSL2 NCK2 DNMT3A SLC2A13 PHACTR1 DUSP6 PIM1 ST6GALNAC6 CCDC59 SDC2 ARHGAP10 IL13RA1 IMPDH2 EEF2K HOMER3 EIF1 RAB32 MTSS1 HMCES CAST GMIP FCGR3A ACP5 ATP6AP2 UTRN DMXL2 SF3B3 CNST GSDMD RAB4B MMP14 CALU SLAMF8 OXCT1 LGALS1 TTLL12 SGPL1 ATP8B4 THEMIS2 MYDGF LMNB1 COQ2 DPEP2 PHAF1 ANKRD28 CTPS1 LBR RCAN1 PHLDA1 RNF11 CIITA ATP2C1 CDK2 GUK1 GNS NOTCH3 SERPINB6 CD86 OXNAD1 HVCN1 ARHGAP21 RFX5 ADPRH GGA1 ZFHX3 LAD1 LIN7C PRRC2C CAPN3 DAPK1 ARLN GTF2H1 NAE1 PAOX FGD2 SWAP70 RDH13 RORA C5AR2 ZBED1 CGGBP1 C3AR1 RUFY3 EIF3H RRBP1 ACSF2 SLC2A8 RGS1 EPB41L3 SH3BP5 CELSR1 GRK3 BMF PRCP SLC29A3 SUCNR1 GNPTAB SYTL1 GLUL LSR UAP1L1 SLC25A24 DISC1 KCNAB2 EIF5B ERO1A RHOH RAP2A CCDC186 SLC7A8 GPR132 TPM2 COMMD6 NUPR1 PILRA ATP13A2 NUP210 DOK1 DNAJC21 GSTK1 ATP8B2 AMDHD2 ADGRE2 INPP5B IGSF21 PUM2 MSL2 EZR CENPW FPR1 IL18BP KIAA1217 FYRD1 CPVL SLC38A6 CLSTN3 SEPTIN9 TRIB2 SEMA4B EPB41L2 FAM107B ZBTB21 RAB20 RNF19B GIMAP6 RBMX RGS14 APOC1 MAN1A1 LUC7L3 NAGPA NAP1L4 MAN2B1 MVB12B SMURF2 HPS5 HECTD3 POLR2K TNFRSF21 TNFSF13 BCOR MAT2A DDX31 NOC2L MAST4 TSPAN33 CALHM6 DOCK7 ACTL6A TRAF3 TCOF1 SIN3A NEU3 SGPP1 UBE2I LDHB RNGTT DUSP7 ALS2CL ABCC3 SCARB1 CTTNBP2NL SOX4 MTA2 NAGK GADD45G EDEM2 SERPINB5 DSP BRIX1 BICDL1 NCAPH2 GSN CTNS CIMAP1B KLF12 CPSF6 ARID3A WAS P2RX7 TRAF1 CELF6 PPP1R13L NCKAP5L DUSP11 RIN2 IL6R SENP3 RNASE1 C9orf72 GPR137B GM2A WIPI1 ACAP1 PSIP1 TMEM37 AACS CLEC11A SLC49A4 CEBPD NR4A1 ATP6V0B B4GALT1 PRKDC TSPAN4 LGALS9 EPHB2 SH2D3A CD163L1 SNX13 MYO5A PSMB8 RHCG ATP6V0D1 TMEM176B SLC17A9 ITGAV DMXL1 RBM15 NUP50 ARPC5L TNRC18 SCO2 HNRNPU DOCK11 MYH9 FES NAAA WSB1 SLC39A13 RELT PCID2 MGRN1 ITGAM ZDHHC14 SRPK1 DNASE1L1 STX2 PLXNC1 PUS7 SQSTM1 ARHGEF40 SMC4 NXF1 PUM1 CLCN5 TMEM219 RIN3 CPQ CBX5 GRN GNPDA1 USP40 GASK1B M6PR SPOCK2 FLCN MILR1 NUCB1 PLXDC1 TCF20 PRKD2 DAB2IP PMP22 CDK5RAP3 TMA7 CD3D HSPG2 PRRC2B ST3GAL1 FAM43A SFXN1 SNRK RNF130 RNF213 SNAP23 CD3E RBL2 IDH1 FGD5 ARF6 OLFML2B ARRDC4 BCL11B ANAPC16 TECPR1 TASL ALDH2 NCKAP1 WDR82 SRP68 LTB CD6 IQSEC2 MYO6 MCM4 CASK CHD3 IFFO1 NIPAL3 SLFN5 ST8SIA4 CREBL2 RAB42 MLLT6 PDE4D BLNK NDE1 VPS13C C1QC MKNK2 MINK1 MKNK1 TPR PLXDC2 DDX1 TCIRG1 AHR AFF1 HSD17B10 SMPDL3A VPS9D1 EPAS1 NUP155 CTSS ANKFY1 ARL4C RBMS1 MADD TYMS RPRD1A SF1 CCNI KCNMB1 WLS SLC7A7 SLC20A2 PI4K2A TSR1 NHP2 TSTD1 PIAS3 ARMCX1 EXOC4 LILRB5 FCGR1A NAGA ETS1 ARL11 S1PR2 VPS35L SNX29 KDM5B SERTAD2 SELENOP RHOF PAFAH1B1 F13A1 PAM TIPE2 MFSD6 BLTP2 ABCA2 STARD13 TAX1BP3 PLCG1 MTUS1 MNDA SNU13 FANCI TLE5 PLA2G15 EZH2 ITGB4 MAP3K11 PARP14 ITSN1 ARHGEF2 HNRNPM KHDC4 SH3BP2 IFI30 FCGR2A GADD45B DEK NUDC LPCAT2 VEGFB HSD3B7 ATP11B EGFR ABHD15 FSCN1 SLC47A1 RAD21 STK38 TFEC BTG1 CSF2RA LAPTM4B RHBDF2 CLSTN1 SNX2 CPEB4 SLC45A4 RBM33 DLG1 ZSWIM8 KCNE3 RNF7 NUP88 CXCL16 BTK TTC39C PIK3AP1 TMEM176A EIF3J IL10RB GNA13 ZNRF1 TYROBP MSI2 SORBS3 LACTB H3-3A LTBP3 CR1 DCXR TMOD2 INTS11 FPR3 MPRIP CD69 MACROH2A1 LSP1 ARHGEF3 ATP11A NRP1 CTSD CTBS CDKN2B PLAUR CPM ECSIT CEBPZ TBC1D9 PTPRS SEMA3F GOLIM4 DR1 YY1 SOD1 ARAP1 SERBP1 MCM2 WHRN RYBP ST3GAL6 SLC2A4RG SYNGR2 H1-4 UBE2J1 CTSA NDC1 KRT6A RAP2B ESYT2 SLC18B1 PNPLA6 TMEM255B CNOT12 PLA2G2D SLC40A1 IFITM10 ZNF101 NFKBID SPIRE1 PTPRJ TNFSF13B FHAD1 SCAMP4 NUCKS1 MPEG1 TRMT13 SOD2 PACS2 GIT2 ATF3 HEXA STK17B PNKD RGS2 ZNF438 NIBAN1 TGFBR1 CYTH4 SH2B3 ELL FHOD1 ELK3 SNRPB ADAP1 RIPK2 PDCD4 TGM2 NFIC METTL22 IL10RA TLR6 GIPC1 TBC1D2 BIN2 ANXA6 IL2RA TMEM51 TOR4A DZIP1L NRROS PGD SLC8A1 TACC1 NFAM1 TYMP YWHAZ BCL6 ZSWIM6 EPHX1 SLC2A1 SAP30 PRKAG2 ZAP70 CD74 CCDC88C FOLR2 PMF1 LRSAM1 PAPSS2 CCS ICAM1 TTLL3 ATF5 GCA GAS7 CLEC12A IKZF2 ZFYVE26 TMEM43 MEF2A CUL3 MICAL3 DRC9 YWHAH CORO1A ARHGAP27 DRAM2 EEF1G CAMK1 NEK6 MKI67 SLC26A11 PHF19 TBC1D22A EFNA1 ZKSCAN4 SLC23A2 NADK PYCARD PLOD3 UBAP1 SETDB2 SLC25A19 LMTK1 NCAPG2 ITPR3 GMDS CYP4V2 TOMM20 AIP F11R LYN APOBR ABCG1 GNL1 SDC3 HEATR3 PLD3 TMEM131L CWC25 ACOT9 RAB3IL1 CD99 ABCD1 ABCA1 TBC1D10C ATP1A1 ZNF710 CHKA RGL1 MS4A4E PIK3R5 MAP3K8 ACTB RAB39A HNRNPUL1 SEC14L1 DTNA SLC7A1 PSTPIP2 ZNF516 HDAC1 ANKRD37 STK35 LYL1 PPP1R12C TBXAS1 PSAP IRF8 MGAT4A H2AZ1 CD52 SLC37A2 RNPS1 RHPN1 NECTIN4 RAC2 TNIP1 HAGHL IRF4 ATOSA ITGB5 RILP UBA2 SRF SLC16A3 VCAM1 EIF4G1 SEMA4A RASGRP1 BRD2 TIFAB MYO1F ARK2N LPCAT1 CKAP4 HINT1 SNX5 CMKLR1 KAZN CSNK1A1 UBE2E2 CST3 ENO2 SCARF1 PLAGL1 PRSS36 OSBPL1A ITGAX ZNF189 BRD4 USP4 SPRED1 MARCHF2 SMAD3 SLMAP BUB3 NPL C1orf162 KRT15 SNX6 ARHGEF10L AKR1B1 EIF2A IGFLR1 NAB1 SERPING1 MSRB2 KLF13 ANXA5 MAP3K3 CNPY3 CBLN3 SIGLEC12 KMO INSIG1 VASH1 HLTF TMEM273 TGFBI DAB2 RNF168 KIF1B NR1H3 HCK RNF19A CLDND1 ELMO1 KRT10 APLP2 ACE HELLS IP6K2 AXL GSTP1 LIG1 WDR91 ILF2 C3 LIMK1 SFXN3 NFKBIE SLAMF6 HRH2 TANC2 MROH7 MIF4GD CAMK1D HEBP2 NR4A3 SLAMF7 GLCCI1 UBAC1 TNFRSF1B PARVB IFI16 TRAF4 CD72 P2RX4 ARSA NUP160 ID1 CLTA VSIG4 SIGLEC8 AKAP9 DDX6 SLC25A30 JUP KCTD17 GPR34 NHLRC3 ING5 PRNP TMEM268 PHF10 CCRL2 TNS1 CD109 CREB5 ZFYVE16 PRPF3 PLCB2 SLC38A2 ARSB SMARCC1 FZR1 EMD KLF5 TNS4 TMEM14A FAM91A1 SLC36A1 MYO1E NBEAL2 PLEKHO2 SLC44A2 GSAP TLR7 TNFRSF1A DNAJB6 PLEKHM2 SUSD6 HSD17B11 GBP5 KDM1A PGPEP1 SLC39A11 PLOD1 GHDC PSPC1 SGK1 CCDC6 DYSF KLHDC4 GABPB1 NSA2 ATF6 NUP188 TMEM175 EGR1 HMGCS1 NELFCD CPPED1 ENO1 ERGIC2 LOXL3 WDFY3 SDCBP PDGFC PRKCH PPP2R5C JMY C6orf62 MCM3 ST14 CKS1B MGAT1 AIF1 SLK SLC38A7 RBBP7 APMAP PLA2G6 LAT ACADVL WASHC4 ADAM8 CLIC2 SNX30 DRAM1 KRT14 EIF3A P2RY6 BLTP3A GFRA2 OS9 PPP2R1B GMPS STAG1 MB21D2 LEMD3 TBCC ZEB2 FAT2 GRAMD4 ZFR WDFY4 CSF3R DHRSX KRT5 ANKH DBNL NUP153 AMPD2 OBSCN NHSL3 GPC1 RBM15B PRRC2A MBNL1 GNAQ ICAM3 APPL2 BEST1 CSF1R RNASE6 ZNF507 PCNA CLEC7A SSRP1 C2 CD44 KRT19 CRYL1 CLN8 ABHD16A ARPC1B H1-10 BMP2K VRK1 IQSEC1 MAP1S BCL9L PLEKHG5 PTPRF CEP170B OPTN PTPRE INPP5D LMNB2 MARCHF1 SLC17A5 PPP2R5A ALDH3B1 PLA2G4C LRIG1 PLAU IL32 CCDC88A SIGLEC7 NUDT16 ENPP2 FAM162A IL17RA CEP170 MS4A7 TERF2IP ADPGK FCER1G CYP27A1 PATJ ASAH1 STX11 CHST11 AGO4 PKP1 IL2RB RO60 RNF13 GATAD1 DAXX LCP2 GLMP DAGLB PRKACA INAVA CUEDC1 TGS1 RASA3 DOCK2 SLC43A3 MCM7 IL18 CD300A ATG16L2 LAMP1 ABR TRAF3IP3 TMEM86A ABCC5 ADAM19 COL7A1 DPYD SESN1 PDE7A PUF60 CD84 AP5Z1 SFN TRIM47 FNDC3B ME2 EEF1B2 SGK3 CLCN7 AKIRIN1 STX6 DENND3 STXBP5 LRRC25 ABI3 KAT6B TBL1XR1 ECE1 LARS1 SRRM1 EMILIN2 ALCAM MYC TOB1 FAM20B SHISA5 ERG28 RAI1 PI4KA HIVEP3 SLC12A9 SIDT2 VAV1 SUN2 EMP1 ATP6V0A1 HNMT TTYH3 CEBPB CREG1 TCERG1 NCF4 DCAKD SRSF2 ARHGAP17 SMC3 MYO15B WRNIP1 LAP3 CD2 PIK3R6 CTSZ SUN1 EBNA1BP2 SELL KMT2E NPC1 TUBGCP2 THBD DSC3 U2AF1L4 ATP6V0C TMT1A PARP10 ATP6AP1 PPP1CB DUSP5 BTN2A2 CD55 SOAT1 HEBP1 GNL3 CD24 TCF19 HK3 DLG5 STX4 SRC OSM ZNF267 PERP FARP1 PCK2 HNRNPK FTL YOD1 KIF2A UVSSA PRCC DOCK4 FYB1 VOPP1 ATP6V1B2 GTPBP1 TRIR PRMT1 TDRKH CORO1B KLHL6 TBC1D12 TSPAN15 UBE2D2 IGSF6 FNIP2 CDC42EP3 CYFIP2 DGCR8 MAD2L2 KLC2 NEK7 MARCKS MLXIP U2SURP ANKRD13D AOAH ABHD12 SDC1 OGA IPPK STX12 HPS3 SNX1 EIF3M HTATSF1 MEF2C SCIMP PSMB1 PTGS1 RNF126 LRMDA G3BP2 TMEM106A GAS6 SIGLEC1 LAPTM5 ACCS DYRK4 PFDN2 MEFV PDXK SPATA20 OSCAR FCHO2 POLR2A RENBP PADI2 NT5C2 PACC1 EVI5 EHD4 SFMBT2 CYTIP MSH6 PFDN6 PPP1R16B PNP SPP1 KAT2A PEAK1 DDAH2 STMN1 FBXO21 IRAK3 INAFM2 CCL13 RAB5C STARD8 CXCL2 MTMR10 COMT STK39 PARVG PBXIP1 SNRNP200 PALD1 LRRK1 CENPM YWHAQ HERPUD1 SLC67A1 LYZ EGLN1 GRWD1 FEZ2 ZFAND2A KRR1 PDK1 TEC ZNF106 SLC12A7 LAMA5 SLC29A1 FADS1 TRPV2 PFKP RHOB FCGR2B MGAT5 CCL4 PPFIBP2 RAPGEF1 FUBP1 PHKB CARD9 PELP1 PTPN18 LMTK2 PLSCR1 GATAD2B S100A6 TBC1D14 RNF44 SVIL MRC2 YIF1B VAMP2 PDGFB GAL3ST4 LRRK2 SLC7A5 SNX18 GNB5 KCNMA1 PSME1 CD163 OSBPL3 TAMALIN ITK ZMYND15 BTBD19 MMP9 ITGA6 IFNGR1 FGR RIOK1 AP1B1 SDSL MPP1 CYFIP1 STAT1 TOMM7 MANBA A2M AEN EPHA2 PPDPF EPB41 DGKA DTNBP1 NUCLEOLIN SNX10 SLC27A1 GSTO1 STAB1 SYK C16orf54 CD82 EIF3B SPTBN1 STK11IP RCBTB2 TCN2 CLEC5A CD302 SERPINA1 KRI1 CD14 SNTB1 CASC3 SPTAN1 SLC35F6 EPSTI1 FOXO1 OGT HNRNPC EEF2 ALDH1A1 HSD17B14 DELE1 GBA1 RNH1 LRPAP1 TUFT1 P2RY13 H1-2 GNB4 SMARCE1 MAPKAPK3 DNAJA4 SGSH FTH1 GPNMB TRERF1 GPR141 RAD1 SYNJ1 IQGAP2 MDN1 ARHGEF11 S100A16 REPS1 ABCF1 PLTP PLK3 FAM20C NCOA4 ZNF83 ENTPD6 NOP53 STX7 GNG2 CD38 DLG4 AP2A2 CEPT1 ANP32E AGO2 RAB1B CRIP1 MYNN SLC2A9 FMN1 TRIM14 TREM2 CEBPA DMWD TIMELESS NSD2 HEATR1 TPK1 OLFML3 AKT1S1 ALDH16A1 TMEM150A INF2 RAB11FIP4 CD68 KCTD12 LHFPL2 PLBD2 LITAF EGLN3 METRNL C1QA SLC46A3 ATP6V1F DIS3 ZNF146 SRGAP3 EHF C2CD2L PTPRK NOP58 LDLRAP1 ANKRD22 YWHAE PLEKHO1 PACS1 RHOU MICAL1 GIMAP1 BEX4 STRAP FIG4 IL1B CD96 TNK2 BTG3 OGFRL1 CYBB DENND11 DOK2 HEXB ORMDL3 UCP2 SLC1A3 HTT ITPRIPL2 CD276 CAPN2 CD209 SIRPA DTNB TFE3 LACC1 S100A10 RBM47 TMEM150B CNOT6 UBXN11 UBE2G1 SH3BGRL3 HDAC7 ACP2 MARCHF6 ZNF561 BCAT1 TRA2A MMP12 FLNA CFD CDKN1B ATP8A1 MCOLN1 LLGL2 CNTLN CSGALNACT2 DPP7 IFNGR2 ITM2A DENND4B ANKS1A SNX24 RGS10 ZNF292 TAF7 FERMT3 DSE C6orf132 KRT8 PPP4R1 SRSF3 SRGAP1 LRCH4 INTS7 SLC16A10 DUSP4 ITGA2 MMP19 DUSP1 RIC1 RRM1 PRDX1 NECTIN1 STK17A NPC2 TLK1 OSBPL11 EBI3 MCL1 CCDC12 POLD2 ORC2 CASZ1 TP63 CXCL9 VAT1 SDS GNAI2 GAK DST GLB1 SLC11A1 APOC2 EPPK1 RASSF4 IRAK1 ELOVL5 SYF2 BCR SH3PXD2B GPATCH2L CCND2 KLHDC8B LIME1 LAMP2 HMGB2 SMCHD1 SLC35A3 ADCK2 EVA1B VAMP8 ACSL1 SASH1 ISG20 NCEH1 DOCK5 PPP2R2A MDK MERTK RTN4 NR4A2 DPP9 PHF5A FXYD3 FASN PGRMC2 PER2 ATP2A3 MOB3B IL20RB EHD1 DOCK9 SAT1 CD7 CYB5B COLGALT1 HPSE DHX15 LDLR SBF1 SLC15A3 CYB5R1 URI1 ENG ACTG1 GPATCH4 SIGLEC10 MLKL EPS8L2 PLXNB1 CLCN6 ITM2B TICAM2 ATRN TPCN1 DNAAF9 GNG10 TLR4 RTRAF ZBTB46 RIPOR1 TK2 CACUL1 RGS19 CD300LF SPG21 LILRB4 FUOM AHNAK OTUD3 ZMIZ2 MMP25 ITPKB MSR1 HDGFL3 GUSB CCL18 AUTS2 PRMT2 LLGL1 CLEC10A ADD3 MCTP1 MS4A6A NCF2 GIMAP5 MEX3C CRKL SLC4A7 FUCA1 S100A2 ZFAND1 PTAFR FRMD4A SLC68A1 GNPTG NSD3 AGTRAP MYO9B ANOS1 IMPA2 GPR155 HSD17B4 PPARGC1B OCIAD2 SIPA1 RNF144B OAZ2 SCPEP1 CXCL10 ZMIZ1 ECPAS LST1 RABGAP1L HDDC2 FCGRT CLEC4A STARD3 LAMB3 TP53I13 HS3ST1 STXBP2 CDKN2A MAP3K6 RAB35 ALOX5 TNFRSF25 NSFL1C SUMF1 AHDC1 CLDN1 DGLUCY IFI44L ILF3 MAP4K4 TAGLN2 STAT2 SERPINB13 MIF RERE GZF1 STK24 ACTN4 SLC30A1 HPS1 MCM6 NDFIP2 TOR3A GIMAP8 PACSIN2 ETV5 KRT13 DENND1A LBH VPS37B CD33 KYNU RNASET2 SF3A2 PPT1 DYNLL2 ITGA9 ODC1 CNN3 AKIP1 CAND1 NRP2 MMD LPAR6 MUC1 PTPRO SSU72 CTSC SAP18 RUNX1 RTF1 MITF CXCL3 RTN1 NABP1 TXNRD2 SNCA SMC1A TNS3 TET3 ATP2B4 CHCHD2 LY96 SPN ZDHHC13 UCK2 JADE1 FAT1 SFI1 FLNB AQP3 HBS1L TAF15 FMNL3 C5AR1 TNFAIP2 SKAP2 ADA2 GCLC MRC1 TANGO2 SMCO4 SIGLEC9 SLC2A5 CTTN PPM1G DNASE2 MAFG RGS12 LGALS3 H1-3 GRB2 RELL1 INPPL1 CNDP2 GAS2L3 GPX4 KIAA0930 GADD45A PIKFYVE ATP5MC2 SLC19A1 ARRB2 NEU1 HECA CHST15 PAQR8 NAGLU NABP2 HCLS1 SLC16A1 ABCD4 LILRB2 UBXN7 S100B CORO7 CMPK1 KCMF1 TMEM144 SF3B5 FBXO46 PECAM1 GGA2 SUB1 AGAP3 CAPN1 CCL3 ADAM28 BIRC3 HNRNPA0 MTHFR PPP1CA TMPO SPPL2A S100A14 SENP2 ABLIM1 DHCR24 EHBP1L1 ITPR2 LRRC8A MTMR14 MAP4K1 SNAP47 RASGRP3 HIVEP2 ARPP19 ZYX DEF6 SNRPA POLR1E MS4A14 SLC43A2 CARHSP1 IL4I1 SEPTIN1 TPD52L2 PLBD1 PRKCD NAA50 VAC14 GOLPH3 LGMN FDFT1 MPDU1 MAL2 SMNDC1 DUSP3 HNRNPD ARHGAP22 MIB1 SNRNP40 COLEC12 ENSA DDR1 C1orf54 ARHGAP31 TRIM29 ASXL1 SKAP1 WDFY2 MGST2 JPT2 UBA52 ASCC3 R3HDM4 SET NDUFB9 HSPBAP1 FANCA PDCD1LG2 FUCA2 NUDT3 APBB3 PITPNA INPP4A TTL EEIG1 PRDM2 HNRNPR MED30 ANP32B PRPF38A MPV17 OAS1 RIPK3 RHOQ ATG7 HBEGF OTUD1 PLEKHB2 LY6E KRT16 RARRES1 PFKFB2 ZFP36L1 PTTG1 TMUB2 NECTIN2 MFSD12 EEPD1 RUNX2 ADAMTSL4 MAF PPP1R9B KCTD3 SMARCA4 CYBRD1 RHOBTB1 CXCL8 NAMPT GID8 TMEM170B AMPD3 IFFO2 RIOK3 SYNE2 VPS37C TOMM5 TLR1 CNOT6L NUP54 GLA SLC6A8 CYBC1 HMOX1 RASSF5 OTULINL ADAM9 GATM POLDIP3 NFKBIZ FCMR ADAP2 PTTG1IP POLR2I AGPAT4 USP9X ATP6V1C1 SMC6 ABHD17B FAM50A SRA1 EIF4B NDUFB11 SLC49A3 APH1B ATOX1 BLVRB EOGT FYN LPAR5 LILRB1 TRIO ADCY7 PLEKHA7 NHERF1 ADAMDEC1 TCF12 PHC2 ARPIN PARP12 RNF135 IFIH1 SAMD4A ETV6 OLR1 FOS SLC37A4 ITGB2 CD81 RCAN3 UHMK1 CLINT1 NCOR2 PLD1 MARCKSL1 ADK KIAA0513 SUSD1 TLR8 MCM3AP CD80 ANGEL1 LTBR NEK3 IKZF3 PRDX2 CDH1 PMAIP1 LYST VSIR CAPG TRPM2 SIRPB2 SAMHD1 CHTOP EIF6 PXDC1 MBD2 TTC7B POLE RNF149 CPNE8 AKR1A1 RALGDS PLA2G4B FLVCR2 VDAC2 BLVRA PNPLA7 DIAPH1 LSM14A PHETA1 DNAJA3 TMEM127 COL6A1 POLR1D H4C3 SACK1H GBGT1 PLA2G7 ACOT11 NOP16 RNF166 DNAJC5 RAB31 PTBP1 FBL SEPTIN11 GAB3 RAB27A ST3GAL5 RASSF2 ADSS2 SMARCA5 ENGASE DSG3 NBL1 BOP1 RANBP9 IGF2R CFB C12orf57 TNFRSF14 FGL2 THRAP3 GCNT1 MAFB BRI3 KRT17 NCAPD2 PPFIBP1 VAMP5 RACK1 SLC31A2 SIGLEC14 RBL1 CTSB IER3 SNX8 AK1 IL10 TUBA4A NUSAP1 KIAA1671 SLC31A1 CPNE2 TMEM106C UBD ALYREF HAVCR2 MFSD1 TTYH2 ARHGAP26 SDCCAG8 FRMD4B NOP56 SLC8B1 TC2N APOE SH3BGRL CMTM3 CEP295NL TIMP2 TPP1 FAS RAB11FIP1 LCK TES RIPOR2 DOK3 PDK4 ME1 CD83 GPBP1 CSNK1E SLC38A1 EIF4E3 FMNL2 MAN2A2 CHID1 ELF3 PLEK PLXNA1 CYRIA ZNF618 RCN3 NDRG1 NCKAP1L QKI DOT1L LRP1 TLR2 GAA EBP ZNF544 OXSR1 EIF4EBP2 TUT4 RHOBTB3 FGD4 PEPD RAPGEF6 PLSCR3 FUT4 NPEPL1 CNBP SPNS1 UNC93B1 CYRIB RASGEF1B PIM2 SHTN1 CCDC69 ZNF385A TSPYL2 ARHGAP18 ADGRG1 CSF2RB ZC3H12A MS4A4A JAK2 GRINA GFOD1 FBXW7 ARRDC2 TENT2 TM6SF1 OGFR PTPN6 HOOK3 ELAVL1 ZNF121 SH3TC1 BAIAP2L1 TACSTD2 SNRPD2 SCAMP2 CD40 SF3B6 VMO1 TRIM65 GPX3 TBC1D16 CNN2 PLXNB2 KCNJ10 KDM7A STAC3 NUDT21 P4HA1 KIFC3 ACER3 ALPK1 USP1 PTPN12 SPI1 MED21 STRBP SLC9A9 CUTA DHX9 HNRNPL PLXND1 RUVBL1 C1QB CLIP2 CYBA CD63 LAT2 PLP2 WDR81 DNM2 CD274 IRF5 DDX21 RMND5A LY86 INPP5F LGALS3BP SAMD9L NECAP2 FKBP15 KMT5B RBM38 BZW2 IRF6 DDIT4 TNFSF12 USP10 SLC11A2 ITGA3 LIPA CD4 GALC ARMH3 CD93 CPED1 ZDHHC7 GAB2 CTSL LAIR1 SECTM1 SREBF2 ELK4 SAT2 SLC25A37 KIF22 SCARB2 UAP1 NINJ1 TWF2 TENT5C NET1 B3GNT7 FAM20A
